Source: Rummagene, which extracts columns of genes from supplementary tables. Genes are given as human symbols even where the study used another organism, and not in the table's order.

Genes (327): ABLIM3, ACSL6, ADAMTS19, ADRB2, AFAP1L1, AFF4, ALDH7A1, ANKHD1, ANKHD1-EIF4EBP3, ANXA6, AP3S1, APBB3, APC, ARAP3, ARHGAP26, ARHGEF37, ARL14EPL, ARSI, ATG12, ATOX1, BRD8, C5orf15, C5orf24, C5orf46, C5orf63, CAMK2A, CAMLG, CATSPER3, CCDC112, CCDC192, CCDC69, CCNI2, CD14, CD74, CDC23, CDC25C, CDC42SE2, CDKL3, CDO1, CDX1, CEP120, CHSY3, CNOT8, COMMD10, CSF1R, CSF2, CSNK1A1, CSNK1G3, CTNNA1, CTXN3, CXCL14, CXXC5, CYSTM1, DCANP1, DCP2, DCTN4, DDX46, DELE1, DIAPH1, DMXL1, DNAJC18, DND1, DPYSL3, DTWD2, ECSCR, EGR1, EIF4EBP3, EPB41L4A, ETF1, FAM114A2, FAM13B, FAM170A, FAM53C, FAT2, FAXDC2, FBN2, FBXO38, FCHSD1, FEM1C, FGF1, FNIP1, FSTL4, FTMT, G3BP1, GALNT10, GDF9, GEMIN5, GFRA3, GLRA1, GM2A, GNPDA1, GPR151, GPX3, GRAMD2B, GRIA1, GRPEL2, GRXCR2, HAND1, HARS1, HARS2, HBEGF, HDAC3, HINT1, HMGXB3, HMHB1, HNRNPA0, HSD17B4, HSPA4, HSPA9, HTR4, IGIP, IK, IL13, IL17B, IL3, IL4, IL5, IL9, IRF1, IRGM, ISOC1, JADE2, JAKMIP2, KCNN2, KCTD16, KDM3B, KIF20A, KIF3A, KIF4B, KLHL3, LARP1, LARS1, LEAP2, LECT2, LMNB1, LOX, LRRTM2, LVRN, LYRM7, MACROH2A1, MATR3, MCC, MEGF10, MEIKIN, MFAP3, MINAR2, MRPL22, MYOT, MYOZ3, MZB1, NDFIP1, NDST1, NDUFA2, NEUROG1, NME5, NMUR2, NR3C1, NREP, NRG2, P4HA2, PAIP2, PCBD2, PCDH1, PCDH12, PCDHA1, PCDHA10, PCDHA11, PCDHA12, PCDHA13, PCDHA2, PCDHA3, PCDHA4, PCDHA5, PCDHA6, PCDHA7, PCDHA8, PCDHA9, PCDHAC1, PCDHAC2, PCDHB1, PCDHB10, PCDHB11, PCDHB12, PCDHB13, PCDHB14, PCDHB15, PCDHB16, PCDHB2, PCDHB3, PCDHB4, PCDHB5, PCDHB6, PCDHB7, PCDHB8, PCDHB9, PCDHGA1, PCDHGA10, PCDHGA11, PCDHGA12, PCDHGA2, PCDHGA3, PCDHGA4, PCDHGA5, PCDHGA6, PCDHGA7, PCDHGA8, PCDHGA9, PCDHGB1, PCDHGB2, PCDHGB3, PCDHGB4, PCDHGB5, PCDHGB6, PCDHGB7, PCDHGC3, PCDHGC4, PCDHGC5, PCYOX1L, PDE6A, PDGFRB, PDLIM4, PFDN1, PGGT1B, PHAX, PITX1, PKD2L2, PLAC8L1, POU4F3, PPARGC1B, PPIC, PPP2CA, PPP2R2B, PRDM6, PRELID2, PROB1, PRR16, PRRC1, PSD2, PURA, RAD50, RAPGEF6, RBM22, RBM27, REEP2, REEP5, RELL2, RNF14, RPS14, SAP30L, SAR1B, SCGB3A2, SEC24A, SEMA6A, SH3RF2, SH3TC2, SHROOM1, SIL1, SKP1, SLC12A2, SLC22A4, SLC22A5, SLC23A1, SLC25A2, SLC25A48, SLC26A2, SLC27A6, SLC35A4, SLC36A1, SLC36A2, SLC36A3, SLC4A9, SLC6A7, SMAD5, SMIM3, SNCAIP, SNX2, SNX24, SOWAHA, SPARC, SPATA24, SPINK1, SPINK13, SPINK14, SPINK5, SPINK6, SPINK7, SPINK9, SPMIP10, SPOCK1, SPRY4, SRA1, SRFBP1, SRP19, STING1, STK32A, SYNPO, TAF7, TCERG1, TCF7, TCOF1, TGFBI, TICAM2, TIFAB, TIGD6, TMCO6, TMED7, TMED7-TICAM2, TNFAIP8, TNIP1, TRIM36, TRPC7, TSSK1B, TXNDC15, UBE2B, UBE2D2, UQCRQ, VDAC1, WDR55, WNT8A, XTBD1, YIPF5, YTHDC2, ZCCHC10, ZMAT2, ZNF300, ZNF474, ZNF608
Column: peerj-08-9437-s008.xls-Supplement_Table_2-5q23_1
Caption: in total. Figure 2B shows gene fragments with significant deletion within AML genome and **Table S2**  Genes with marked deletion on every fragment  Click here for additional data file

Genes (19): APOLD1, BCL2L14, BORCS5, CDKN1B, CREBL2, DDX47, DUSP16, EMP1, ETV6, FAM234B, GPR19, GPRC5A, GPRC5D, GSG1, HEBP1, LRP6, MANSC1, PRB1, PRB2
Column: peerj-08-9437-s008.xls-Supplement_Table_2-12p13_2
Caption: in total. Figure 2B shows gene fragments with significant deletion within AML genome and **Table S2**  Genes with marked deletion on every fragment  Click here for additional data file

Genes (371): ABLIM3, ACSL6, ADAMTS19, ADRB2, AFAP1L1, AFF4, ALDH7A1, ANKHD1, ANKHD1-EIF4EBP3, ANXA6, AP3S1, APBB3, APC, ARAP3, ARB2A, ARHGAP26, ARHGEF37, ARL14EPL, ARSI, ARSK, ATG12, ATOX1, BRD8, C5orf15, C5orf24, C5orf46, C5orf63, CAMK2A, CAMK4, CAMLG, CAST, CATSPER3, CCDC112, CCDC192, CCDC69, CCNI2, CD14, CD74, CDC23, CDC25C, CDC42SE2, CDKL3, CDO1, CDX1, CEP120, CHD1, CHSY3, CNOT8, COMMD10, CSF1R, CSF2, CSNK1A1, CSNK1G3, CTNNA1, CTXN3, CXCL14, CXXC5, CYSTM1, DCANP1, DCP2, DCTN4, DDX46, DELE1, DIAPH1, DMXL1, DNAJC18, DND1, DPYSL3, DTWD2, ECSCR, EFNA5, EGR1, EIF4EBP3, ELL2, EPB41L4A, ERAP1, ERAP2, ETF1, FAM114A2, FAM13B, FAM170A, FAM174A, FAM53C, FAM81B, FAT2, FAXDC2, FBN2, FBXL17, FBXO38, FCHSD1, FEM1C, FER, FGF1, FNIP1, FSTL4, FTMT, G3BP1, GALNT10, GDF9, GEMIN5, GFRA3, GIN1, GLRA1, GLRX, GM2A, GNPDA1, GPR150, GPR151, GPX3, GRAMD2B, GRIA1, GRPEL2, GRXCR2, HAND1, HARS1, HARS2, HBEGF, HDAC3, HINT1, HMGXB3, HMHB1, HNRNPA0, HSD17B4, HSPA4, HSPA9, HTR4, IGIP, IK, IL13, IL17B, IL3, IL4, IL5, IL9, IRF1, IRGM, ISOC1, JADE2, JAKMIP2, KCNN2, KCTD16, KDM3B, KIAA0825, KIF20A, KIF3A, KIF4B, KLHL3, LARP1, LARS1, LEAP2, LECT2, LIX1, LMNB1, LNPEP, LOX, LRRTM2, LVRN, LYRM7, MACIR, MACROH2A1, MAN2A1, MATR3, MCC, MCTP1, MEGF10, MEIKIN, MFAP3, MINAR2, MRPL22, MYOT, MYOZ3, MZB1, NDFIP1, NDST1, NDUFA2, NEUROG1, NME5, NMUR2, NR2F1, NR3C1, NREP, NRG2, NUDT12, P4HA2, PAIP2, PAM, PCBD2, PCDH1, PCDH12, PCDHA1, PCDHA10, PCDHA11, PCDHA12, PCDHA13, PCDHA2, PCDHA3, PCDHA4, PCDHA5, PCDHA6, PCDHA7, PCDHA8, PCDHA9, PCDHAC1, PCDHAC2, PCDHB1, PCDHB10, PCDHB11, PCDHB12, PCDHB13, PCDHB14, PCDHB15, PCDHB16, PCDHB2, PCDHB3, PCDHB4, PCDHB5, PCDHB6, PCDHB7, PCDHB8, PCDHB9, PCDHGA1, PCDHGA10, PCDHGA11, PCDHGA12, PCDHGA2, PCDHGA3, PCDHGA4, PCDHGA5, PCDHGA6, PCDHGA7, PCDHGA8, PCDHGA9, PCDHGB1, PCDHGB2, PCDHGB3, PCDHGB4, PCDHGB5, PCDHGB6, PCDHGB7, PCDHGC3, PCDHGC4, PCDHGC5, PCSK1, PCYOX1L, PDE6A, PDGFRB, PDLIM4, PFDN1, PGGT1B, PHAX, PITX1, PJA2, PKD2L2, PLAC8L1, POU4F3, POU5F2, PPARGC1B, PPIC, PPIP5K2, PPP2CA, PPP2R2B, PRDM6, PRELID2, PROB1, PRR16, PRRC1, PSD2, PURA, RAD50, RAPGEF6, RBM22, RBM27, REEP2, REEP5, RELL2, RFESD, RGMB, RHOBTB3, RIOK2, RNF14, RPS14, SAP30L, SAR1B, SCGB3A2, SEC24A, SEMA6A, SH3RF2, SH3TC2, SHROOM1, SIL1, SKIC3, SKP1, SLC12A2, SLC22A4, SLC22A5, SLC23A1, SLC25A2, SLC25A46, SLC25A48, SLC26A2, SLC27A6, SLC35A4, SLC36A1, SLC36A2, SLC36A3, SLC4A9, SLC6A7, SLCO4C1, SLCO6A1, SLF1, SMAD5, SMIM3, SNCAIP, SNX2, SNX24, SOWAHA, SPARC, SPATA24, SPATA9, SPINK1, SPINK13, SPINK14, SPINK5, SPINK6, SPINK7, SPINK9, SPMIP10, SPOCK1, SPRY4, SRA1, SRFBP1, SRP19, ST8SIA4, STARD4, STING1, STK32A, SYNPO, TAF7, TCERG1, TCF7, TCOF1, TGFBI, TICAM2, TIFAB, TIGD6, TMCO6, TMED7, TMED7-TICAM2, TMEM232, TNFAIP8, TNIP1, TRIM36, TRPC7, TSLP, TSSK1B, TXNDC15, UBE2B, UBE2D2, UQCRQ, VDAC1, WDR36, WDR55, WNT8A, XTBD1, YIPF5, YTHDC2, ZCCHC10, ZMAT2, ZNF300, ZNF474, ZNF608
Column: peerj-08-9437-s008.xls-Supplement_Table_2-5q21_3
Caption: in total. Figure 2B shows gene fragments with significant deletion within AML genome and **Table S2**  Genes with marked deletion on every fragment  Click here for additional data file

Genes (13): ABR, DOC2B, GEMIN4, GLOD4, LIAT1, MRM3, NXN, RFLNB, RPH3AL, SCGB1C2, TIMM22, TLCD3A, VPS53
Column: peerj-08-9437-s008.xls-Supplement_Table_2-17p13_3
Caption: in total. Figure 2B shows gene fragments with significant deletion within AML genome and **Table S2**  Genes with marked deletion on every fragment  Click here for additional data file

Genes (9): EBLN2, EIF4E3, FOXP1, GPR27, GXYLT2, PPP4R2, PROK2, RYBP, SHQ1
Column: peerj-08-9437-s008.xls-Supplement_Table_2-3p13
Caption: in total. Figure 2B shows gene fragments with significant deletion within AML genome and **Table S2**  Genes with marked deletion on every fragment  Click here for additional data file

Genes (174): AAR2, ACOT8, ACSS2, ACTR5, ADA, ADIG, ADNP, ARFGEF2, ARHGAP40, B4GALT5, BCAS4, BLCAP, BPI, C20orf173, CCN5, CD40, CDH22, CEBPB, CEP250, CHD6, CNBD2, CPNE1, CSE1L, CTNNBL1, CTSA, DBNDD2, DDX27, DHX35, DLGAP4, DNTTIP1, DPM1, DSN1, EDEM2, EIF6, ELMO2, EMILIN3, EPB41L1, EPPIN, EPPIN-WFDC6, ERGIC3, EYA2, FITM2, GDAP1L1, GDF5, GGT7, GHRH, GSS, GTSF1L, HNF4A, IFT52, JPH2, KCNB1, KCNK15, KCNS1, KIAA1755, L3MBTL1, LBP, LPIN3, MAFB, MANBAL, MATN4, MMP24, MMP24OS, MMP9, MROH8, MTCL2, MYBL2, MYH7B, MYL9, NCOA3, NCOA5, NCOA6, NDRG3, NEURL2, NFS1, NNAT, OCSTAMP, OSER1, PABPC1L, PARD6B, PCIF1, PEDS1, PEDS1-UBE2V1, PHF20, PI3, PIGT, PKIG, PLCG1, PLTP, PPP1R16B, PREX1, PROCR, PTGIS, PTPN1, PTPRT, R3HDML, RAB5IF, RALGAPB, RBL1, RBM12, RBM39, RBPJL, RIMS4, RIPOR3, RNF114, ROMO1, RPN2, RPRD1B, SACK1C, SACK1D, SAMHD1, SCAND1, SDC4, SEMG1, SEMG2, SERINC3, SGK2, SLA2, SLC12A5, SLC13A3, SLC2A10, SLC32A1, SLC35H1, SLC9A8, SLPI, SNAI1, SNX21, SPAG4, SPATA2, SPATA25, SPINT3, SPINT4, SRC, SRSF6, STAU1, STK4, SULF2, SYS1, TGIF2, TGIF2-RAB5IF, TGM2, TLDC2, TNNC2, TOMM34, TOP1, TOX2, TP53RK, TP53TG5, TRPC4AP, TTI1, TTPAL, UBE2C, UBE2V1, UQCC1, VSTM2L, WFDC10A, WFDC10B, WFDC11, WFDC12, WFDC13, WFDC2, WFDC3, WFDC5, WFDC6, WFDC8, WFDC9, YWHAB, ZHX3, ZMYND8, ZNF334, ZNF335, ZNFX1, ZSWIM1, ZSWIM3
Column: peerj-08-9437-s008.xls-Supplement_Table_2-20q13_13
Caption: in total. Figure 2B shows gene fragments with significant deletion within AML genome and **Table S2**  Genes with marked deletion on every fragment  Click here for additional data file

Genes (7): AFG3L2, CEP76, PRELID3A, PSMG2, PTPN2, SPIRE1, TUBB6
Column: peerj-08-9437-s008.xls-Supplement_Table_2-18p11_21
Caption: in total. Figure 2B shows gene fragments with significant deletion within AML genome and **Table S2**  Genes with marked deletion on every fragment  Click here for additional data file

Paper: PMC7321666
